Paper: PMC2831330
Source: Rummagene, which extracts columns of genes from supplementary tables. Genes are given as human symbols even where the study used another organism, and not in the table's order.

Column: gkp1124.nxml--Target_gene_Tg
Caption: lower confidence ‘class II’ level of evidence (the remaining 10 of 38 regions in **Table 1**)  The candidate set of RCE host genesELP4EIF3MPCCAKCNB2RPS6KC1HDAC9PPP1R3AACACAO94914_HUMANRPGRIP1LCHIC2ZNF407MTX2C19orf2KCNH7MAP2K5IQCHOLA1SLC25A12
Genes (19): DLX2 EVX2 EYA1 FIGN FOXP2 GSX2 IRX3 LHX1 NR2F1 PAX6 PROX1 SKOR1 SMAD3 SP3 TSHZ1 TWIST1 WT1 ZIC2 ZNF536

Column: gkp1124.nxml--RCE_host_gene_Bg
Genes (18): ACACA CHIC2 EIF3M ELP4 HDAC9 IQCH KCNB2 KCNH7 MAP2K5 MTX2 OLA1 PCCA PPP1R3A RPGRIP1L RPS6KC1 SLC25A12 URI1 ZNF407
